Source: Rummagene, which extracts columns of genes from supplementary tables. Genes are given as human symbols even where the study used another organism, and not in the table's order.

Genes (161): FAM135A NAMPT PLCL2 RRAGD SKAP1 SCYL2 BACH1 IFNAR1 SESN3 MAN1A2 RO60 ZSCAN12 PRR5L ATXN7 PIK3CB UBASH3A ATP11A MAP3K6 TNFAIP6 WDR54 LCOR MAPK12 RHOQ CLSTN3 LAIR1 TOR1AIP2 RNF144B LRRK2 PCDH1 KCNJ2 LIN52 OSGIN2 FAM111A SLK FGL2 THY1 PGAP3 CPEB4 CMA1 IFNLR1 PIBF1 FYB1 ACSL4 ARNT CFLAR ACP3 OSBPL7 GZMB MYO1E SAMD9 TANK ZBTB44 MTF1 SDE2 TMED7-TICAM2 AFF1 KDM7A ULBP3 CREBRF ZC3HAV1 APBB1 CCL5 PHACTR2 RNF13 AMT NCOA4 CHD1 TRIM22 SERPINB6 TRPT1 TBX21 CALR MADD SAMD9L VEGFA TRIM3 RICTOR HK2 GALNT3 FMR1 VRK2 CTSW RMND5A DNPEP SH2D2A DCUN1D3 GHDC PLXNC1 ABCA1 STK38L ALG1 CENPT TBK1 CX3CR1 TSEN54 UGCG VCPIP1 XIAP BUD23 LCK KIF13A ZNF200 ACTN3 LPP CA11 DRAM1 TUT7 JAK2 FASTK HDAC10 AGFG2 RAB8B LPGAT1 CLEC12A ABCC5 NCR3 SDR39U1 GSAP JAKMIP1 PRF1 STIM2 PCGF5 AGTPBP1 PLVAP FEM1B DAPP1 HYI GPR65 PORCN XRN1 CHD7 PHACTR4 SHOC2 WIPI1 IL2RB CTSF SCRN2 STX3 CHSY1 TLR4 DMXL2 NKG7 SV2A USP15 FOXO3 ELL2 EMB PDE3B ZNF703 NPRL2 TMEM164 CEP131 PTK7 SMCHD1 BAZ1A TNFSF13B TOR1AIP1 PTPRJ CNTROB PIK3AP1 RELB
Column: ppat.1009278.s006.xlsx-ExtDataTable6_Xdde-Ensembl_HS_ID; ppat.1009278.s006.xlsx-ExtDataTable6_Xdde-HS_SYMBOL_ID; ppat.1009278.s004.xlsx-ExtDataTable4_DDE_IL15-Ensembl_HS_ID; ppat.1009278.s004.xlsx-ExtDataTable4_DDE_IL15-HS_SYMBOL_ID
Caption: Fig 5; S4 and **S6**  Overlap of DDE and IL-15 response genes in the validation cohort.Data set shows genes within the validation cohort that were DDE genes from 68–1 oral and subQ cohort RMs that are also IL-15 response genes. Data includes fold-changes, unadjusted p-values, and adjusted p-values for each gene.(XLSX)  Click here for additional data file

Genes (147): MYO1E HDAC10 XIAP GALNT3 TOR1AIP2 MADD SESN3 IFNAR1 FMR1 GHDC FAM135A PIK3AP1 CNTROB PLCL2 SDE2 FGL2 SKAP1 ABCA1 UGCG MAN1A2 PCDH1 DCUN1D3 ALG1 SLK OSBPL7 LIN52 ACP3 PORCN TRIM3 PIBF1 KIF13A ZNF200 MAP3K6 GSAP CHSY1 TSEN54 JAK2 RNF144B ZSCAN12 CHD7 NPRL2 TUT7 CFLAR SCYL2 LPP FYB1 ATXN7 EMB UBASH3A VCPIP1 FASTK AGTPBP1 CHD1 DAPP1 NKG7 CA11 THY1 BAZ1A SERPINB6 SH2D2A TNFSF13B AMT AGFG2 PTPRJ RNF13 USP15 CPEB4 TMED7-TICAM2 CREBRF PRF1 TLR4 NAMPT DMXL2 PLXNC1 RICTOR CLSTN3 CTSW RMND5A ZC3HAV1 VRK2 TOR1AIP1 CMA1 XRN1 GPR65 PGAP3 RHOQ SDR39U1 ACTN3 CX3CR1 MAPK12 LPGAT1 PCGF5 LRRK2 FOXO3 BACH1 TRPT1 LCK RO60 CEP131 TMEM164 ELL2 CENPT RRAGD HK2 TBX21 WDR54 RAB8B CTSF CCL5 SCRN2 PTK7 NCOA4 TNFAIP6 OSGIN2 ZBTB44 MTF1 WIPI1 SHOC2 DRAM1 STIM2 ACSL4 SAMD9L STX3 KCNJ2 LCOR IL2RB JAKMIP1 SV2A LAIR1 PHACTR2 PIK3CB HYI FAM111A SAMD9 PHACTR4 NCR3 APBB1 FEM1B AFF1 ATP11A STK38L TRIM22 TBK1 TANK KDM7A GZMB SMCHD1
Column: ppat.1009278.s007.xlsx-ExtDataTable7_BL-Ensembl_HS_ID; ppat.1009278.s007.xlsx-ExtDataTable7_BL-HS_SYMBOL_ID
Caption: Fig 6C and **S7 Table**  Baseline IL-15 response gene Z scores.Data set includes Z score of each IL-15 response genes at baseline for each RM of the original subQ and oral cohorts.(XLSX)  Click here for additional data file

Genes (1215): ZNF703 TMLHE ATP2B4 PSMF1 VSTM1 SLC25A39 BCL3 FBXL5 SHTN1 SP100 NTAN1 NUDT11 WARS1 KLF8 CIRSR RNF125 CNDP1 MATK RNF10 ELL2 ADAMTS10 SLC1A4 XRN1 SPTBN2 SOX6 UBB BID SEMA4F BUD23 PTGDR SIAH2 CD96 DNAJC1 PATL1 SNCA TBC1D2B LIN7B WDR54 KCNJ15 SYN2 GPR68 BCCIP PKHD1L1 CDKN1A SESN3 MXI1 CHST6 CRIP2 TIFA LTA4H ANKZF1 UBE2L6 UTRN ZBTB44 LPGAT1 CTSW ITGA10 GDF7 GZMK ARHGAP33 MYO1E BTBD6 RNF115 PPM1A RHOBTB1 COX7B TSPAN17 LY86 ACP3 USP15 NGFR CD69 HRH2 TMTC2 SERPINB1 TBK1 XIAP GIMAP4 TESK2 ABCA6 IFI44L PLA2G2D HLX ETV7 MYL4 PCGF5 IRF9 TRAF3 DUSP2 CLMN CYBB TRANK1 CPEB4 STN1 CHD7 TMEM255A FHIP2A NFKBIE ADAM19 BABAM1 PHF11 TRIM21 RANBP10 TLE1 KLRB1 CPT1A RHBDD1 ZNF222 RSAD1 ERO1A MIMS2 SYTL2 ACOT11 PEX11A TRPM8 TRIM58 CD300LF RAB3A PCED1A RNF152 ZSCAN16 PHC1 PAK1 DYNC2I2 C3 FN3K AZU1 PHACTR4 ADGRG5 CLU SPRY2 SLC66A3 SLC2A8 AP1AR CRYBG1 PYURF HADHB ANGPTL6 TNFAIP2 ID2 HEMGN GPR137 CALML3 TDRD7 CD163L1 SAMD9 ALPK1 SLC60A1 CX3CR1 FKBP8 HERC6 GABARAPL2 ADRB2 PLEKHA5 SANBR PLVAP KIR3DL3 LCP2 TFEC SP140 DCAF12 GSPT1 C1GALT1C1 SLC39A8 GOLIM4 BBS9 APBB2 TSPO2 CD248 ALDH3A2 CLSTN3 ZDHHC18 EPOR IL15RA CLIC5 PLCB1 MAN1A2 FAM241A BATF2 TRIM22 PCDH1 SLC9A7 SNPH MADD TRIM26 FGR SLC25A20 IFIT3 CLEC7A PDCD10 IL6R GPR162 MS4A7 CLEC10A ADCK5 CPAP CTSF PML SH2D2A MACO1 PROM2 NOD2 ADAMTSL5 HDAC10 CHMP5 DPYSL2 CBX8 PDE3B SYTL1 PLXNA3 HPCAL4 ADGRG1 S100A16 XAF1 SLC15A3 HHIPL1 CAPN12 RTP4 GNS SLC8A1 CLIC2 TUT7 SH2D1B FGD6 PTK7 TRPT1 SESN1 RSAD2 H2BC11 TGM2 MOB3C GOLM1 PNMT GLRX5 PHF19 TMEM51 GPR84 SMAP1 PRSS53 EOMES ISCA1 NMI KIF13A DIPK2A SV2A CIMAP1B CA2 GK FAM111A CRIP3 EPB42 FCRL3 HRH1 SORT1 BYSL CEP78 GASK1B PM20D2 TGIF2 ZNF200 GPT2 C13orf46 ADAMTS7 DDX60 SDK2 DNAAF11 FAM184B TBX21 DAPK2 BBOF1 NISCH GZMM CA1 ABHD6 OAS2 STAMBPL1 TRIM56 GBP3 NDUFAF2 RIGI NOSTRIN NUDCD1 SNX21 TECTA BATF TMEM67 SFR1 BPGM VIPR1 SEC24D ARL4A RASGEF1A SAMHD1 DDAH2 GABARAPL1 RORC PRUNE2 ACSM3 MARK3 NBN STIM2 LTBR TRPM2 HAPLN3 DPEP3 TRAK2 AHSP REC8 TOR1B ARHGAP25 ANKRD6 R3HCC1 TOP1 DRC4 RAB6B CMA1 FOSB PARP12 IFI6 B3GAT3 HEG1 LMTK2 PDE4A IL18BP FAR2 SLC40A1 IGFBP4 DAP SUSD6 GLRX ZMAT2 PBX4 TRIM45 SKAP1 FECH DNASE1L2 RBCK1 VCPIP1 BNIP3L ASRGL1 LYN CNTROB PYGL VANGL1 TIE1 ENTPD1 EIF4E3 MPPE1 TPT1 CNP HBM PIBF1 TMEM60 ROGDI NSG2 SH2D4A FGL2 PKD1 LAP3 KIAA1549 TRIM10 C21orf91 SLC12A7 GDE1 RNF144B IL7R ATP6V1B2 PLEKHA1 APOBEC3H MAPKBP1 CMAS TRIM3 CFLAR SLC16A1 GPX1 LRRC45 TSGA10 OTULINL OSBPL7 RO60 ADAR ATG9B STAT1 SNRNP70 BAZ2A CSGALNACT1 SCN4A PSMA4 IFIT2 TTC1 DALRD3 WHRN IFIT5 SLC4A1 OAS3 NTNG2 FAM135A ETV6 PAQR9 DNM1 UBE2D1 TRIB3 AKAP5 LRRK2 CEP131 GCH1 RNF19B GPR183 GPR35 LCK ARHGAP31 CD300A MX1 STARD4 NCAM1 KIAA0319 PPTC7 TOP1MT TEX14 ANKRD2 PXYLP1 IDO1 IFI44 OASL ENO3 GPX4 SHROOM3 TPD52 SLC45A4 LDLRAD3 GTF2F2 PLA1A HYI CCRL2 DNAI2 SLFN14 RAB20 CREM HEATR9 CD52 DUSP10 CTSB SP110 TRIM46 RMND5A TMEM140 LAX1 APOL4 HIRA TFDP2 DDX60L ZNF395 STAT5A RHBDF2 LAIR1 SRXN1 SLC16A2 FASTK CISH TAGAP KIF3C ADTRP IFNG CDC6 FEM1B ARL11 WDR62 KCTD14 DNAJA1 GMDS FCRL6 DMTN FPR3 GAS6 MDM2 SSBP4 ALG1 CASP1 STX11 MOV10 E2F2 PLEK SPTB PDK1 PER1 FADS3 ZNFX1 APOBEC3G KLF11 TMEM255B PSTPIP2 ZAP70 VEGFA SCARF1 NAGK TNNT1 RNF213 CMPK2 TSPAN5 FHAD1 USP25 SCIMP STK36 ZSCAN12 LPCAT2 HIPK1 RHOQ ZCCHC2 PARP14 TSPOAP1 FOXO3 SUCNR1 MYL9 FBXW9 FAM193B TCF7L2 RIOK3 SLC26A6 ESYT3 SCARB1 TREML2 PLCL2 LIPA RTP5 MAGEF1 RIPK1 STYXL1 EMB KANK2 HSH2D OSGIN2 RCCD1 STAT2 PIF1 ICAM1 TKTL1 KCNMA1 CTNND1 SEPTIN3 LPP MYRF VDR IGF1R NRG1 MTHFD2 CXCL9 STX3 GADD45B DCUN1D3 PLTP TSPYL2 SELENBP1 SEMA3G ADGRG6 GZMB DTX3L CCNI BMF EHD1 SCML4 PRF1 FAXDC2 SQOR OSBPL5 CKAP4 PARP11 PRDM1 BACH1 DNPEP CASP4 GFI1 MR1 CD36 AP5B1 RAP2A UGCG TRIM14 MSR1 ABI1 MAP2K6 NMUR1 KEL TREML1 TAPBP CEP162 SPMIP2 SH2B3 TOM1 SLC7A7 APBB1 APOL6 IFIT1 EFCC1 CSF1 GMPR IFT172 IGSF8 NUB1 DENND1A ATP1B1 BDKRB2 DMXL2 ANKRD24 CLCN5 ATP5F1E TUBB2B THYN1 RNF215 PLXND1 S1PR5 FLT3 RWDD3 LRRN1 CRTAM FCMR TASL MAP3K11 CMTR1 PAFAH2 MTF1 RNF13 JUNB KPNB1 SDE2 ARSB FRMD4A PTPN13 FRMPD3 DPYD SCYL2 GBP7 FAM111B IL12RB2 CASS4 FCER2 NR4A2 IRF2 DHRS9 PGAP3 MITD1 LILRB4 MAFB MMAB PIK3CB PDGFRB PSMB10 IFI35 IGSF6 ERMAP DECR1 ARNT H2BC18 CAPRIN2 TRAFD1 MTCP1 VWA3B ASPHD2 HEY2 SHLD1 ANG CPVL HDAC11 IL1RN EFEMP2 LDLRAP1 PSMD4 STAB1 RILPL2 FAM204A RELB TP53I13 RXRG TANK SLC46A1 KIF7 RICTOR NFILZ HYAL3 EPSTI1 BACE1 ATP6AP2 NPRL2 ALAS2 GPR160 JAKMIP1 CHI3L1 TMCC2 MARCKS ADIPOR1 HELZ2 C1orf21 CASZ1 CPNE4 PLEKHO1 SMPDL3A TMEM106A TMEM213 ITGA2B AP4S1 CCND1 PPFIBP2 PARP9 IGF2BP2 TMEM143 NUDT13 CHSY1 ACTN3 PGGHG TRIM38 SLC6A9 PLA2G4C PRDM8 FMR1 CASP5 BPI AIM2 SASH1 FAIM MYO7B ALOX5 SQLE CLEC2B CASP10 ABCC5 STXBP6 TSPAN2 KCNQ1 LIMK2 EPG5 CLNK NCOA4 GPC1 ZSCAN9 MPP1 PTPN1 DISP1 AK9 PIM2 TSEN54 STK38L PACSIN1 IFT43 SLC4A11 NFIX PTPRJ POC1B ANK1 TMOD1 RERE PDZRN3 SIRT3 SLA2 TG SLAMF6 TOR1A PHACTR2 SPSB3 PLAAT4 RBM38 PRKCD OAS1 FGFBP2 TBL1Y STRADB PTPN22 EIF1B KLRD1 GFOD1 HMBS STAT4 DNAJB1 SAT2 ARHGEF12 PDGFD STMP1 GZMA NEIL1 PSME1 BCL2L14 SBNO2 MEFV BLVRB NLRC4 MRAS ANKRD22 TAL1 CALR SLC68A1 MPST SNX10 TCTN2 COL5A3 DESI1 TLR4 GHDC KLF1 GAL3ST4 ZBED8 STK3 FASLG DCUN1D1 ELF4 MAP3K6 SOCS3 IL2RA LOC400499 IL1B CSF2RB PTK2B TCF7L1 CDC42BPG TREX1 LACTB ST3GAL4 GSAP HERC5 FOS BMP1 NRGN SMCHD1 EXTL2 EZH2 SPTA1 PRSS41 CDC7 GAB1 WIPI1 TOR1AIP1 LPAR2 SAMD9L NKG7 AGFG2 HDAC4 GLA IHO1 CSF3R EIF2AK2 PPA1 CDC25B CHD1 DHX58 KCNJ2 CARMIL3 P2RY13 NLRC3 FCER1A R3HDM4 MAFF FMNL2 SHOC2 EVL S100P TALDO1 AMT SMIM29 CCR5 NFKBIA TNFRSF21 SRD5A3 LPAR5 ITLN1 ASCC2 NATD1 AFF1 FSIP1 MLKL RAP1A KMO MICALL1 IFI27 KCTD7 PLXNC1 PPM1L ZNF366 ACADS VASH1 GNB4 NTN4 MTERF2 SMYD2 SERPINB6 UBXN6 GNRH1 ACSL4 CST7 MCM10 HIVEP3 GVQW3 HCK TENT5C FBXO7 DRAM1 NLRP3 MS4A6A CR1L ATP6V0D2 SHROOM4 ZER1 ADCY9 SNX20 PRDX6 P2RY14 ABCB11 RGS9 DTHD1 NAPA CGAS SHISAL2A MX2 TNFRSF1A ZNF511 DYSF CMKLR1 ABHD15 SEPTIN11 AQP3 GALNT3 MINDY4 GCNT1 BAZ1A SYNPO ATG3 MICALL2 PRRT2 NCR3 TGFBR3 CXCR6 RGS3 BICDL1 BCL2L1 RBX1 TMEM164 PARP16 ATXN7 TRAF1 OSM MAPK12 NR4A1 TMX1 TNFAIP6 IL18RAP AMOTL2 PDE4B ENPP4 JOSD2 PTGIR FBF1 CORO2A MVP THY1 RFK MBD4 IFNAR1 RUNDC3A STMN3 SLC43A2 OAZ1 TPPP PRPSAP1 ACOT7 CDK3 CD274 SCUBE1 LMNA SLC7A5 IL2RB NT5C3A RAB8B CHST11 CELSR2 SOCS1 OAF CD244 CXXC5 C19orf38 THBS4 IRF7 ISG15 KCNH7 NLRP6 UBE2O ANKRD39 PDSS1 PDK2 SLK JAK2 MBNL3 LPIN2 SH2D1A NLRC5 PODXL TMEM273 ATP11A PORCN CPT1B SLAMF9 PLXNA2 COL11A1 LGALS3BP CDK10 CCL5 SEMA4A PHF7 FAM184A TRIM59 CREBRF CENPT NUAK2 CCR3 SAMD4A GADD45A CD101 SLC6A8 DCLRE1A CXCL10 TNFSF13B BACE2 MILR1 GAREM2 SGSM3 RMI2 SLAMF7 LRP11 TNFAIP3 CLTCL1 PI4K2B UROS RAB39A PRR5L PHYHD1 CCER2 ABCA1 TTC23 NUDT12 SLAMF8 ARAP2 PIK3IP1 RBPMS2 ARHGEF40 ZSCAN5A RAB7B LIG1 RASSF1 RPS6KA5 IFNGR2 CD8A CCR6 TNF CHMP4B MCM2 OPRL1 OPLAH HK2 LGALS8 SAMD3 ITM2C MAPRE3 ITGAM N4BP1 ZNF267 PARP15 CLEC12A PDCD1LG2 TMED7-TICAM2 CA5B HBQ1 PPBP ENKD1 MTHFD1L IFNLR1 MCM4 LLGL2 DEPP1 DNAJC25 CA11 HAS1 SLC43A3 UNC93B1 RNASE4 RBM43 ICAM4 ARHGEF39 SELENOK ATF3 TLR2 MAMLD1 FAM13A TIGIT VRK2 CLEC2D DTX3 RIPK2 KLRK1 KDM7A CCL22 PKIG CENPV MKRN1 SETD9 CDR2 DGKQ FRS3 TESC DAPP1 LIN52 TLE2 PAEP SEMA4C XCR1 MCOLN2 NFE2L3 SERPING1 NRP1 PYCARD GBP6 PIK3AP1 DYNLT1 ANO8 LPCAT4 ZFR2 ASAP3 SCIN NCALD PSMB3 CCDC136 PCP2 PZP AGTPBP1 ADIRF CD33 GNG11 DHX8 BAK1 PSMB9 LCOR HDHD5 PLAC8 MOCOS PIM3 C5 STK39 IQCC BATF3 CENPO NCR1 CREG1 KIAA0513 SULF2 APOL2 MARCHF8 GLS SAP25 FXN MRC1 ROR2 HMGN5 KLRF1 TLR5 SDR39U1 SMAD7 AFAP1L2 BTG1 CALCOCO2 PLA2G15 IL13RA1 LZTS2 SERPINB2 ENO2 TICAM1 BNIP5 SLC2A1 TRIM17 PAPLN TOR1AIP2 UBASH3A RRAGD FHL3 TAP1 NECTIN2 TGOLN2 COP1 STAT3 CCDC107 FYB1 ULBP3 LARGE1 PPP2R2B WFIKKN1 FPR2 NAMPT SCRN2 ST7 CLEC4G IRF1 PYROXD2 ADAM23 ERAP1 AGPAT4 PLSCR2 EPB41L3 SDC3 XK PSME2 P2RY6 IFT140 MTARC2 NXPH3 USP42 MYOF GPR65 ZC3HAV1 PBX1 KLRG1 ROPN1L PRKCH
Column: ppat.1009278.s003.xlsx-D1_only-Ensembl_HS_ID
Caption: **S3 Table**  IL-15 response genes.Data set includes gene of SubQ and oral cohort fold-changes (from baseline), unadjusted p-values, and adjusted p-values of IL-15 response genes for all time points (Sheet 1) and 1day after rRh-Het-IL-15 administration (Sheet 2).(XLSX)  Click here for additional data file

Genes (1216): TPD52 PARP9 TOM1 DAP NFKBIE FAM111B PTGIR DCLRE1A SCARB1 ZNF395 IFT140 MINDY4 RIGI PLTP XAF1 MYL4 CHD7 SLC25A20 WHRN LCK SUCNR1 SLC16A1 TPT1 STRADB PLEKHA1 COX7B CCR5 RNASE4 GAB1 MKRN1 STX3 ACSL4 PLSCR2 EPB41L3 TOP1MT STAB1 SDE2 ARNT SPSB3 PYGL SNX20 AKAP5 SEMA4A DTX3 RFK ENPP4 PLA1A TNFAIP3 RASGEF1A DNAJC25 ALAS2 ADCK5 LRRN1 PARP16 BCL2L14 PLXND1 IL2RA STARD4 PIBF1 LTBR FAM111A IFT172 ISCA1 GSAP FCRL6 ABCB11 C13orf46 CHI3L1 NCR3 TRIM10 SELENOK ATP1B1 UBE2D1 CPNE4 FN3K SLFN14 NUAK2 SMAD7 GAL3ST4 RNF125 SIAH2 USP15 NLRC3 XK FGFBP2 RBM38 ALDH3A2 AP4S1 IL18RAP ACSM3 GBP6 CLIC5 BATF2 ARSB BTG1 SLC1A4 THYN1 NLRP3 ENO3 ADAM23 FBXL5 KMO ACADS IFIT3 CD274 TGIF2 SLC39A8 APOL4 GFI1 HEMGN DMTN BBOF1 ANKRD6 LIPA FOS ICAM4 MX2 SH2B3 ITGA10 GALNT3 RNF213 SMYD2 LMNA SLC2A8 PRR5L CPT1A SCRN2 TMEM143 BACE2 FOXO3 NAMPT MCM10 STK3 PNMT KIAA0319 CNDP1 AP5B1 SELENBP1 HDAC4 PCED1A STAT1 ADCY9 PLAC8 TSPAN17 FAR2 TMCC2 ETV7 PPBP RPS6KA5 CCND1 CCDC136 PDK2 GBP3 HYAL3 PHF7 SLC46A1 TMEM51 PLXNA2 NAGK RNF19B MTERF2 SLC43A3 FADS3 ADIPOR1 KLRG1 MICALL2 CNP FXN SHROOM3 ATP2B4 MAP3K11 ITGAM TGFBR3 IFI44 SLC2A1 CISH SCUBE1 RNF115 DNASE1L2 CLEC4G KANK2 MARCKS TRAF1 TREML1 FAM13A USP25 GLRX5 PIM3 SAMD4A ABHD6 GZMM S100P OAF EIF4E3 STMP1 ALOX5 GPC1 PKD1 TMEM273 FYB1 PAFAH2 KCNMA1 MAMLD1 FHL3 BBS9 CPVL TUBB2B RICTOR IFI27 RO60 HRH1 BACH1 PATL1 ACP3 TRIM22 TRIM21 RNF13 GADD45B R3HCC1 IL18BP LACTB STK38L EIF2AK2 BATF3 RBX1 PLCL2 CPT1B TRPM2 HSH2D IL2RB TESC NMI ZNF267 PAQR9 OPLAH SUSD6 PBX1 GMPR FKBP8 IGSF6 RBCK1 CMPK2 HIRA UBB ANGPTL6 SLC7A7 PRKCH IFI44L CENPO CDC42BPG COP1 SESN1 WDR54 MOCOS TMOD1 PHF19 TMX1 LPCAT4 GLRX TMEM67 AZU1 ABCC5 CLMN BPI S1PR5 RBPMS2 OAS1 SLC16A2 WFIKKN1 CBX8 SAMD3 SAMD9L RAB6B GMDS MYO1E CHMP4B RAB3A SLC25A39 TUT7 SLA2 TTC1 PHACTR4 EVL SP100 STAT5A TMEM164 SHTN1 ZNF222 EXTL2 SERPINB1 SHLD1 FCER1A KIF7 TRAK2 ACOT7 VASH1 VEGFA HELZ2 PIK3CB IGSF8 SQLE LCOR PDSS1 SNX21 EPSTI1 LPIN2 IRF7 PKIG DAPP1 DNM1 CASZ1 PTPN22 DHRS9 TLR5 PLEK BNIP3L SH2D1A OAZ1 NGFR SLC43A2 NTNG2 TCF7L1 APOL6 MITD1 DNPEP ST3GAL4 LLGL2 CLU DNAJB1 RAB39A ACTN3 NLRP6 N4BP1 HLX ENO2 KCTD14 MAN1A2 PER1 ADAMTSL5 XCR1 NFILZ MTARC2 STAMBPL1 NRP1 GPR35 HEY2 FCER2 SPRY2 AIM2 B3GAT3 CDC7 VANGL1 VIPR1 HRH2 BACE1 ARHGEF12 NFKBIA ATXN7 CD248 PCGF5 CXCL9 CX3CR1 WIPI1 PODXL TMED7-TICAM2 LRRK2 NSG2 TASL SPTB ABCA1 STN1 MMAB EFEMP2 CCRL2 TANK LPGAT1 LILRB4 RORC TMEM60 FPR3 ZSCAN9 SYN2 CHD1 ICAM1 SMPDL3A TOR1AIP2 RAB8B LY86 FSIP1 BLVRB ASPHD2 GIMAP4 EPOR AHSP ATP6AP2 CHSY1 R3HDM4 NCAM1 BICDL1 BID MAP2K6 ALG1 ZBTB44 IL15RA TIGIT STAT2 LMTK2 KIR3DL3 RNF152 LRP11 SERPINB6 APOBEC3G ADGRG6 AQP3 HEG1 BPGM MSR1 MPST BUD23 PIF1 ENKD1 SCN4A KIF3C CEP78 GHDC GLS ADTRP C19orf38 ANKRD2 SAT2 IL1B CD244 TRIM58 ABHD15 ADIRF SRXN1 NTAN1 WARS1 PRDM1 PLA2G4C PSME2 VDR C1GALT1C1 CENPT SEMA3G STX11 RMI2 SV2A ARHGEF40 DENND1A NOD2 PDCD10 SHOC2 KLRB1 MPPE1 ARHGEF39 CLEC7A DDX60L MPP1 SEMA4C ATP6V0D2 FBF1 CD101 DDAH2 XIAP MTF1 ANKRD24 ZAP70 PRSS53 DHX8 SOCS3 CSF2RB CLCN5 ADGRG5 SCIMP NATD1 TSPYL2 IRF2 SFR1 ASCC2 NRG1 SYTL2 TNFAIP2 SEPTIN11 DESI1 TRIM46 CSF3R FCMR ADRB2 TBK1 IL6R CCNI MCOLN2 SLC60A1 ASAP3 UTRN CA5B ARL11 TRANK1 ARHGAP25 PPM1L DUSP2 PKHD1L1 EHD1 IFIT2 CREG1 PLCB1 MICALL1 HPCAL4 RSAD2 SERPINB2 VCPIP1 ITLN1 MCM4 ZSCAN12 TGOLN2 BCL3 RIPK2 TMEM213 LYN CRIP3 TTC23 FAM184B CST7 TMEM255B LZTS2 CTNND1 GOLM1 TENT5C FMNL2 CLEC10A KDM7A IFT43 SLK NR4A1 MS4A7 CLEC12A ADAR E2F2 CA11 RTP4 GADD45A CD36 CD300A BAZ1A DRAM1 RIOK3 PDE3B CALR UROS CARMIL3 FAM193B SGSM3 TMEM106A MAPRE3 GFOD1 GVQW3 P2RY14 COL5A3 JAK2 IRF9 LAIR1 SYTL1 TSPAN5 SHROOM4 HDHD5 IL7R KIF13A TRAFD1 HDAC10 CTSF PDK1 CPAP NOSTRIN ADAMTS10 BNIP5 CASS4 PRRT2 IGFBP4 KCNJ15 STMN3 OTULINL CAPN12 HHIPL1 RRAGD STK36 DYSF NCOA4 AMT LPP TSPO2 SAMD9 DIPK2A NUDT13 STAT4 ZNF511 IRF1 RMND5A RASSF1 PHYHD1 RANBP10 ZC3HAV1 PPTC7 HCK PDCD1LG2 NAPA CEP131 MARK3 AFF1 KIAA1549 FASLG POC1B SNCA RAP2A SQOR PYROXD2 FAM184A CLEC2D MXI1 FMR1 CSF1 GABARAPL1 RNF215 PIK3IP1 TIFA ESYT3 GZMK TBX21 LRRC45 MR1 MAFB ZFR2 KEL PLEKHA5 PYCARD ROGDI HMBS SASH1 IGF2BP2 CRYBG1 PCDH1 MS4A6A SLC40A1 PLVAP CDC6 TOR1A SLC4A11 DPEP3 LGALS3BP ELF4 HBQ1 NPRL2 MATK TOP1 PDE4A GPR160 ROR2 PACSIN1 GPR162 GPR183 SLC6A8 BCCIP PARP11 BMF PLA2G15 KLF1 PTGDR PHC1 TMEM255A DYNLT1 PSMB10 FAM241A TBL1Y GOLIM4 SAP25 NXPH3 IFI6 RNF144B APBB2 DTX3L TIE1 PDE4B CLEC2B ENTPD1 APOBEC3H THBS4 ARHGAP31 MIMS2 JUNB ZDHHC18 H2BC18 AGTPBP1 DECR1 FAXDC2 PTK2B CRIP2 OSBPL5 SERPING1 CKAP4 SMAP1 FBXO7 GPR137 STXBP6 HEATR9 FHAD1 ATG9B VWA3B FHIP2A UBE2L6 MAPKBP1 TNF CIMAP1B GPR65 JOSD2 PAPLN TRIB3 TREML2 TRIM26 PRPSAP1 SLAMF8 MTHFD1L GPX4 SCML4 PDGFRB PHACTR2 PHF11 MBNL3 ABCA6 PYURF LPAR2 SLC8A1 S100A16 KCNH7 LAX1 SDR39U1 UBASH3A LDLRAD3 ZNF366 FBXW9 NEIL1 AP1AR NFE2L3 HERC6 ATG3 ATF3 PLEKHO1 TREX1 PIM2 MBD4 NCALD NT5C3A LPCAT2 C21orf91 CHST6 FCRL3 PSMB3 P2RY13 DMXL2 BAZ2A ALPK1 DNAAF11 ERMAP ANK1 MLKL TRIM3 DUSP10 CA1 REC8 APBB1 NLRC5 PLAAT4 NUDCD1 ADAMTS7 MARCHF8 ITGA2B TSEN54 APOL2 IDO1 NMUR1 TMEM140 FEM1B DTHD1 NCR1 GAREM2 OPRL1 KCTD7 SDK2 STAT3 PAK1 ETV6 RAB7B HAS1 SLC45A4 TCF7L2 ZSCAN5A SOX6 SOD2 CXCL10 OSGIN2 NECTIN2 HMGN5 CMKLR1 LIN52 DCUN1D3 IFNG NISCH KLRK1 IFIT1 OASL NBN RUNDC3A RHOQ HK2 GPR84 DNAJC1 FECH CD69 TP53I13 LARGE1 GK OAS2 SETD9 TFEC OSBPL7 TDRD7 BAK1 FOSB NKG7 NUDT11 PRKCD TSPAN2 PEX11A TRIM56 CENPV ARL4A PI4K2B PDZRN3 SLC6A9 TOR1B NFIX CYBB TAGAP PSME1 GCH1 RSAD1 CD163L1 TALDO1 TG HAPLN3 MDM2 TRIM45 PTK7 LDLRAP1 ITM2C CALML3 TNNT1 HYI ARAP2 RGS3 TRPM8 CALCOCO2 SDC3 GNB4 MAGEF1 LPAR5 WDR62 CRTAM ERO1A DPYD IGF1R TNFSF13B CTSW SLAMF6 CDK3 SMCHD1 UBXN6 TLE1 HADHB GPT2 SYNPO PARP12 SPMIP2 SLC4A1 ZNF200 LIMK2 PLXNA3 FAM135A UNC93B1 ANKRD39 BATF ROPN1L SNRNP70 SBNO2 DDX60 AGFG2 DNAJA1 ERAP1 TNFRSF1A KIAA0513 MAFF TRIM59 PZP PSMB9 PML NR4A2 SPTA1 KCNQ1 CASP4 MAP3K6 NDUFAF2 PLA2G2D MILR1 CFLAR BCL2L1 KLF8 PPM1A TLR2 MRAS CTSB SANBR DRC4 PRSS41 RELB PXYLP1 SLC9A7 CCR3 HBM LTA4H GDF7 PARP14 CHST11 RHOBTB1 LCP2 FASTK IL13RA1 PSTPIP2 CIRSR ATP11A COL11A1 H2BC11 CD52 CASP1 IFNGR2 ZER1 ASRGL1 SHISAL2A ZNF703 PBX4 SLC66A3 FGR MYRF TRPT1 SLAMF9 PRUNE2 PPP2R2B CR1L TFDP2 CELSR2 SLC12A7 SRD5A3 ID2 MOV10 GBP7 SH2D1B CASP12 FPR2 IL12RB2 USP42 CCL5 PSMA4 CDK10 TBC1D2B LGALS8 AGPAT4 NUB1 SNPH CMA1 CNTROB CDC25B ISG15 RAP1A TEX14 CGAS RIPK1 GABARAPL2 P2RY6 SPTBN2 FLT3 CREBRF CLTCL1 KLF11 PTPN1 SAMHD1 TAP1 ATP5F1E STIM2 ZBED8 EZH2 FAM204A PRDM8 UBE2O NTN4 MOB3C MEFV RBM43 TSGA10 GNG11 MTCP1 MYL9 PPFIBP2 TPPP THY1 IFI35 MVP IFNAR1 FRMPD3 GZMB GLA HIVEP3 MRC1 SLC15A3 CHMP5 CAPRIN2 ACOT11 PIK3AP1 ANG PGAP3 ABI1 STK39 GAS6 CD96 LIG1 GNRH1 FRMD4A BMP1 MYO7B GPX1 SLAMF7 OAS3 SSBP4 SH2D2A PRDX6 DPYSL2 MCM2 GNS PDGFD SLC68A1 SEPTIN3 RERE LIN7B SESN3 SLC7A5 ADAM19 PM20D2 BABAM1 XRN1 CCDC107 EIF1B CD300LF SIRT3 CASP5 TNFAIP6 PCP2 DGKQ SNX10 PTPN13 TLE2 ZNFX1 MTHFD2 TLR4 FRS3 RCCD1 SORT1 CCER2 IQCC KLRF1 EMB IFNLR1 DAPK2 CMTR1 TCTN2 CLIC2 DYNC2I2 GDE1 CD33 SULF2 MYOF DISP1 BDKRB2 ZSCAN16 SOCS1 EPB42 TECTA KLRD1 IHO1 CDKN1A SCYL2 BTBD6 OSM SCIN CREM TAL1 EFCC1 IFIT5 PTPRJ PROM2 VRK2 TKTL1 TGM2 KCNJ2 FGD6 MX1 CXCR6 CA2 SP140 TAPBP HDAC11 JAKMIP1 GASK1B VSTM1 TNFRSF21 DHX58 EOMES NLRC4 DCAF12 ADGRG1 DCUN1D1 CCR6 AK9 RILPL2 RAB20 GCNT1 CEP162 NUDT12 C3 GSPT1 PORCN SH2D4A HIPK1 MADD ARHGAP33 RHBDD1 ATP6V1B2 GPR68 GTF2F2 RNF10 DEPP1 ZMAT2 LAP3 RHBDF2 HERC5 UGCG ULBP3 GZMA ELL2 PSMF1 CMAS PAEP TRAF3 SMIM29 STYXL1 TRIM14 CD8A ZCCHC2 TESK2 CXXC5 AFAP1L2 SLC26A6 SKAP1 PGGHG NRGN BYSL ANKZF1 TMLHE TMTC2 PRF1 MACO1 PARP15 PSMD4 FAIM CCL22 EPG5 ST7 SEC24D DNAI2 ANKRD22 CSGALNACT1 FGL2 CLSTN3 KPNB1 RXRG TOR1AIP1 C5 TICAM1 RGS9 TRIM17 CLNK CASP10 C1orf21 AMOTL2 CORO2A PLXNC1 CPEB4 TSPOAP1 TRIM38 CDR2 SCARF1 SP110 RWDD3 IL1RN MAPK12 RTP5 ANO8 SEMA4F DALRD3 PPA1
Column: ppat.1009278.s003.xlsx-D1_only-HS_SYMBOL_ID

Paper: PMC8284654 (part 2 of 2)
